Paper: PMC6824025
Gene lists read by software from the paper's tables and supplementary files (Rummagene). Names were converted to human gene symbols, whatever the organism studied; row order is not kept.

Column: 40364_2019_Article_174.nxml--Signaling_pathway
Caption: hematological malignancies. By contrast, large-scale whole-exome sequencing studies by many groups have confirmed that TET**2**  The interplay of genetics and epigeneticsGenetics affect epigeneticsDNMT3ADNMT3BTET1TET2IDH1/2ALKBH3SETD2CREBBPMLL1EP300DOT1LEZH2NSD1HDAC10JMJD1CATRXCHD5HELLSSMARCB1ARID1ASMARCA4Epigenetics affect geneticsALULINE-1MBD4MGMTTDGNEIL1OGG1XPCXPGMLH1
Genes (24): APC ATM BCL6B BRCA2 CHFR CXCL14 DACH1 DLEC1 FANCF FBXO32 GLI1 GLI3 HHIP MSH2 RAI2 RASSF1 SCGB3A1 SHH WIF1 WNT2 WRN XRCC5 ZFP82 ZNF382

Column: 40364_2019_Article_174.nxml--Unnamed_0
Genes (28): ALKBH3 ARID1A ATRX CHD5 CREBBP DNMT3A DNMT3B DOT1L EP300 ERCC5 EZH2 HDAC10 HELLS JMJD1C KMT2A MBD4 MGMT MLH1 NEIL1 NSD1 OGG1 SETD2 SMARCA4 SMARCB1 TDG TET1 TET2 XPC
